Paper: PMC11176355
Source: Rummagene, which extracts columns of genes from supplementary tables. Genes are given as human symbols even where the study used another organism, and not in the table's order.

Column: 41598_2024_62369_MOESM1_ESM.docx-0-Node_name
Genes (261): ABCB1, ACHE, ADA, ADAM17, ADAMTS4, ADAMTS5, ADK, ADORA1, ADORA2A, ADORA2B, ADORA3, ADRA1A, ADRA1D, ADRA2A, ADRA2B, ADRA2C, AHCY, AKR1B1, AKR1B10, AKR1C1, AKR1C2, AKR1C3, ALB, ALPG, ALPL, AMY1A, AMY2A, AOC3, AR, ATP1A1, BACE1, BAD, BCL2, BCL2L1, BRD2, BRD4, CA1, CA12, CA13, CA14, CA2, CA3, CA4, CA5A, CA5B, CA6, CA7, CA9, CASP2, CASP3, CASP6, CASP7, CASP8, CDA, CDC25A, CDC25B, CDC45, CDK1, CDK2, CDK4, CDK9, CES1, CISD1, CSNK1A1, CSNK1D, CSNK2A1, CYP11B1, CYP11B2, CYP19A1, CYP2A6, CYP2D6, CYP3A4, DAO, DPP4, DRD1, DRD2, DRD3, DTYMK, EDNRA, EGFR, EGLN1, EHMT2, EP300, EPHX2, ERBB2, ERN1, ESR1, F10, F2, FABP2, FABP3, FABP4, FABP5, FASN, FBP1, FDFT1, FFAR1, FGF1, FGF2, FOLH1, FUCA1, G6PD, GAA, GABBR1, GABRA2, GAPDH, GBA1, GLRA1, GLRA2, GPBAR1, GRK1, GRK6, GSK3B, GSR, GSTM2, GSTP1, HAO1, HDAC1, HDAC2, HDAC3, HDAC4, HDAC5, HDAC6, HDAC7, HDAC8, HDAC9, HEXA, HEXB, HK1, HK2, HMGCR, HPSE, HSD11B1, HSD11B2, HSD17B3, HSP90AA1, HSPA5, HSPA8, HTR1B, HTR2A, HTR2B, HTR2C, HTR6, IARS1, IDO1, JAK1, JAK3, KCNH2, KCNMA1, KDM2A, KDM4C, KDM5C, LGALS3, LGALS4, LGALS8, LGALS9, LRRK2, MANBA, MAOA, MAOB, MAPK1, MAPK10, MB, MCL1, MGAM, MIF, MLNR, MME, MMP1, MMP13, MMP14, MMP2, MMP3, MMP7, MMP8, MMP9, MPO, NAT1, NFKBIA, NOS2, NOX4, NPC1L1, NR1H4, OGA, OPRK1, OPRM1, P2RX3, PHF8, PIK3CA, PIK3CD, PIK3CG, PIM1, PIM3, PIN1, PLAA, PLEC, PLG, PNMT, PNP, POLB, PPARA, PPARD, PPM1A, PPM1B, PPP1CA, PPP1CC, PPP2CA, PPP2R5A, PPP5C, PREP, PRKCA, PRKCB, PRKCD, PRKCE, PRKCG, PRKCH, PRKCQ, PRKDC, PSEN2, PSMB5, PTAFR, PTGER2, PTGES, PTGFR, PTGS1, PTGS2, PTPN1, PTPN11, PTPN2, PTPN22, PTPRC, PYGL, PYGM, RELA, RORC, SERPINA6, SERPINE1, SHBG, SIRT2, SLC22A6, SLC28A3, SLC29A1, SLC5A1, SLC5A2, SLC5A4, SQLE, SRD5A1, STAT3, TDP1, TK1, TLR9, TREH, TRPV1, TRPV4, TUBB1, TYMP, TYMS, TYR, UGT2B7, VDR, VEGFA
